Source: Rummagene, which extracts columns of genes from supplementary tables. Genes are given as human symbols even where the study used another organism, and not in the table's order.

Genes (5): GH1, GHR, IGF1, IGF1R, IGFBP3
Column: 11154_2021_Article_9637.nxml--Gene
Caption: variation on response to r-hGH are the genes involved in generating the core function [**1**]  Genetic variation in core growth pathways associated with response to r-hGHGH1GHRIGF1IGFBP3IGF1R

Paper: PMC7979669
